Gene lists read by software from the paper's tables and supplementary files (Rummagene). Names were converted to human gene symbols, whatever the organism studied; row order is not kept.

Genes (19): CYP19A1, HSD3B1, CDK1, HSD17B1, STAR, CCNB1, CASP8, BCL2, HDAC1, CCND1, CASP9, CYP11A1, CASP3, MT-CO1, CCNA1, HDAC2, BAX, PCNA, HDAC3
Column: cells-12-02734.nxml--Gene_Name
Caption: 2−ΔΔct method, and the primer sequences used in pig and mouse are listed in **Table 1**  Primers used for qPCR in pigHDAC1HDAC2HDAC3PCNACDK1CCNA1CCNB1CCND1CASP3CASP8CASP9BAXBCL2STARCYP11A1CYP19A1HSD3B1HSD17B1Lnc SFFDCOX1

Paper: PMC10706290
